Paper: PMC7096355
Source: Rummagene, which extracts columns of genes from supplementary tables. Genes are given as human symbols even where the study used another organism, and not in the table's order.

Column: fimmu-11-00371.nxml--Disease
Caption: we determined normal values as below the 95th percentile of the healthy controls (see **Table 3**)  Lymphocytes subsets evaluated by SCID-RTE tubeCD3EADAJAK3XLFArtemisRAG2RAG1IL2RGPNPZAP70WASdel22q11.2CDC42FOXP3FAS
Genes (13): ZAP70 FAS WAS FOXP3 RAG2 PNP NHEJ1 RAG1 IL2RG CD3E JAK3 CDC42 ADA
